Gene lists read by software from the paper's tables and supplementary files (Rummagene). Names were converted to human gene symbols, whatever the organism studied; row order is not kept.

Genes (36): TNFRSF8, MRPS11, B4GALNT2, RASAL2, DRAM1, GLRX, NPM1, TSHB, MAPK13, ALDH3B1, CENPA, NDUFV1, RPL14, SNAI2, CD70, GPIHBP1, CMTR1, BCL11B, SQOR, SIDT2, ICA1, ATG4B, FLNC, STARD3, ACAN, RBX1, COPS5, STEAP3, OMD, ERBB3, DNMBP, PDPR, CDKN1A, GRB2, H2AZ1, PTGDS
Column: 12967_2021_2889_MOESM9_ESM.xlsx-Sheet1-Unnamed_144
Caption: order to investigate the landscape of tumor metabolism, we complied a pan-cancer cohort of **9**  Additional file 9: Data 1. Gene signatures mentioned in the study for GSVA analysis

Genes (36): HOMER1, CANT1, ATP6V0C, GAPDHS, GABARAPL2, DST, NCAN, GMPPA, IL10RA, PPARGC1A, MPP2, FOXJ2, ALDH3B2, DLAT, NDUFV2, PITPNC1, HOXC10, SRSF6, RGS1, AUTS2, LMBRD1, PCNT, B4GALT1, BRMS1L, FABP5, ETF1, NEDD9, SYNGR2, IL4R, PARD6G, SUOX, CACNA1F, PSMB3, MARK2, SLC25A14, PHEX
Column: 12967_2021_2889_MOESM9_ESM.xlsx-Sheet1-Unnamed_145
Caption: order to investigate the landscape of tumor metabolism, we complied a pan-cancer cohort of **9**  Additional file 9: Data 1. Gene signatures mentioned in the study for GSVA analysis

Genes (36): PDK4, NNT, CAV3, GNGT2, ALMS1, MEST, MMACHC, CCL11, HSD17B1, KRT13, B2M, COL9A1, BIK, SLC35D1, BCL2, SLC31A1, CTPS1, DNAJB4, GSK3B, TCEA1, MRPL15, SLC6A12, GMPPB, SAT1, RPS6KA5, TPM4, AKR1B10, UCP3, GMPR2, PTGR1, GALM, IFRD1, EREG, DHCR24, VCAN, DARS1
Column: 12967_2021_2889_MOESM9_ESM.xlsx-Sheet1-Unnamed_146
Caption: order to investigate the landscape of tumor metabolism, we complied a pan-cancer cohort of **9**  Additional file 9: Data 1. Gene signatures mentioned in the study for GSVA analysis

Genes (36): RIOK3, VEZF1, GCNT2, JAK1, NUP205, DCN, AQP9, HSD17B2, NQO2, POU2F1, ETFDH, CYB5A, CSF2, TIMM10, PRELID3B, BHLHE40, P2RX6, GNE, PGK1, DOCK4, SQSTM1, RAD50, KRT15, CUL4A, MOCOS, PDCD4, NCBP2, ADRM1, EPRS1, TPRKB, DCTN4, NME1, GAD2, RIPK2, KPTN, NRXN2
Column: 12967_2021_2889_MOESM9_ESM.xlsx-Sheet1-Unnamed_147
Caption: order to investigate the landscape of tumor metabolism, we complied a pan-cancer cohort of **9**  Additional file 9: Data 1. Gene signatures mentioned in the study for GSVA analysis

Genes (36): CYP4F11, RRP8, FLNA, COX17, HAX1, GLO1, KCNMB2, OAT, CD69, PGK2, LPIN2, PTPRG, EPHB2, HAS1, KRT15, NFS1, EOMES, LDHA, PDE4B, MAP3K20, IARS1, GJA1, PPP1R3C, DST, PTPRD, MMP12, HSD17B3, BCL2L2, SORD, TOB1, RTN3, HAGH, TRA2B, SLC7A1, EPHA2, GNPDA1
Column: 12967_2021_2889_MOESM9_ESM.xlsx-Sheet1-Unnamed_148
Caption: order to investigate the landscape of tumor metabolism, we complied a pan-cancer cohort of **9**  Additional file 9: Data 1. Gene signatures mentioned in the study for GSVA analysis

Genes (35): KIFAP3, NOP2, IL4I1, KARS1, GPR65, PAX4, KCNK5, CMPK2, SLC7A2, OGDH, FEZ1, PSMB10, SNN, LARGE1, COG2, PGM1, SERPINE1, GPC1, ECI1, PHGDH, SLC30A3, KCNIP3, NDUFAB1, NUDT12, CHUK, HSD17B4, FOXN3, IL1A, CSE1L, PMP22, PC, MYD88, MAPK8IP2, KLHL24, FBXO4
Column: 12967_2021_2889_MOESM9_ESM.xlsx-Sheet1-Unnamed_149
Caption: order to investigate the landscape of tumor metabolism, we complied a pan-cancer cohort of **9**  Additional file 9: Data 1. Gene signatures mentioned in the study for GSVA analysis

Genes (33): FDX1, LAD1, PSMA2, ACHE, BTG2, CDK2, FAS, BGN, PPP4R2, CCNO, CUL1, IL13RA1, GMPS, LPIN1, SCARB1, RHOF, ERBB2, HSD17B8, G3BP2, GPC3, PLEK, CPE, MRPL11, PMM1, MXD1, HMGA1, PTRH2, PARP10, IGFBP4, OPA1, CROT, TP53INP2, PAICS
Column: 12967_2021_2889_MOESM9_ESM.xlsx-Sheet1-Unnamed_150
Caption: order to investigate the landscape of tumor metabolism, we complied a pan-cancer cohort of **9**  Additional file 9: Data 1. Gene signatures mentioned in the study for GSVA analysis

Genes (33): DCN, TPD52L1, TUBB2B, STAT5A, PDHA1, TIMP2, DNAJA1, PARP14, SLC25A1, DHCR7, ARHGAP29, CDR2, ONECUT1, FXN, SDHC, AXL, SS18, GPC4, ACOX1, NHP2, BMP1, PIM1, STAG1, RHOH, GPR3, RRP9, EIF3D, MPZL2, CDH13, XRCC3, COPA, OXA1L, NOL3
Column: 12967_2021_2889_MOESM9_ESM.xlsx-Sheet1-Unnamed_151
Caption: order to investigate the landscape of tumor metabolism, we complied a pan-cancer cohort of **9**  Additional file 9: Data 1. Gene signatures mentioned in the study for GSVA analysis

Genes (34): PARP16, MMP2, RASAL2, SDC2, GART, CXCL14, EEF1E1, IFI30, RAP1GDS1, CCND3, NQO1, CBR1, MMP8, MEFV, RARS1, GRID2, RFC4, LRP1, CLDN3, DENND5A, DAP3, ANKH, CLNS1A, MRPS12, SAMM50, IGSF6, TRAIP, CDC6, GPR87, TBC1D30, PYGL, NOD1, PDHA1, LUC7L3
Column: 12967_2021_2889_MOESM9_ESM.xlsx-Sheet1-Unnamed_152
Caption: order to investigate the landscape of tumor metabolism, we complied a pan-cancer cohort of **9**  Additional file 9: Data 1. Gene signatures mentioned in the study for GSVA analysis

Genes (33): MYO1E, TCL1A, DPYD, PDHB, LTA4H, PYGM, DHCR24, CCNB2, COX10, FCER1G, PRMT5, CCND1, HPRT1, ICAM5, CASP6, SLC25A38, CEL, ARL4A, PRNP, AGRN, GM2A, TRIM28, SCUBE2, PARP6, CBR4, GUSB, SEC14L2, PPM1D, ITGA2, CFH, PVR, F2R, CA2
Column: 12967_2021_2889_MOESM9_ESM.xlsx-Sheet1-Unnamed_153
Caption: order to investigate the landscape of tumor metabolism, we complied a pan-cancer cohort of **9**  Additional file 9: Data 1. Gene signatures mentioned in the study for GSVA analysis

Genes (34): GYS1, SNCG, NEFH, NME1, IL13, PDHX, TENT5C, RBSN, RHOT1, CUL5, PARP8, FLNA, TDO2, RIGI, RPS12, TACR3, CCL24, PIF1, SDF2L1, CXCL10, PYGB, PGD, TAPBP, DOCK2, RSL1D1, PLAG1, CDC20, VWF, PSEN2, ENDOD1, BLVRA, HSD11B1, VHL, CLN6
Column: 12967_2021_2889_MOESM9_ESM.xlsx-Sheet1-Unnamed_154
Caption: order to investigate the landscape of tumor metabolism, we complied a pan-cancer cohort of **9**  Additional file 9: Data 1. Gene signatures mentioned in the study for GSVA analysis

Genes (34): SPHK1, FBXO34, SNX14, MFAP5, GYS2, DAPK2, SLC25A28, PAK1, SERINC3, ABCC3, TXN, HSD11B2, MYH9, SRSF2, FKBP2, PDK4, RASA2, EPS8L2, AMD1, DDX39A, IL6ST, SERINC1, ANXA5, GPRC5B, PDE4B, HNRNPC, FOXO3, PDZD11, PKP1, TAP1, PGAM1, PDCD4, HR, ACAA1
Column: 12967_2021_2889_MOESM9_ESM.xlsx-Sheet1-Unnamed_155
Caption: order to investigate the landscape of tumor metabolism, we complied a pan-cancer cohort of **9**  Additional file 9: Data 1. Gene signatures mentioned in the study for GSVA analysis

Genes (34): CTSV, XPO1, RDH11, PGAM2, PTPN1, LCP2, BMPR1B, RABGAP1L, HAX1, IRF6, PTHLH, DARS1, ACADSB, LSP1, FDXR, HNRNPU, SCARB1, GINS2, MARCKS, SERINC1, IRS4, BACH1, COPS5, EBP, PDP1, COQ9, NEDD9, RFT1, CD209, TM4SF1, SMOX, CD80, PAM, PDGFB
Column: 12967_2021_2889_MOESM9_ESM.xlsx-Sheet1-Unnamed_156
Caption: order to investigate the landscape of tumor metabolism, we complied a pan-cancer cohort of **9**  Additional file 9: Data 1. Gene signatures mentioned in the study for GSVA analysis

Genes (34): PDPN, B3GALT6, HADHA, LDHB, TTPA, XRCC6, TGFBR3, SLC6A8, IL10RA, MALL, NCOR2, HDLBP, PBK, PHB2, PLB1, TNFAIP8, BLCAP, CXCR4, NR3C1, SMC1A, TNFAIP3, IRF7, ACAT1, APLP2, GPX4, GCA, HNRNPD, WIZ, IL12B, BPGM, TRIM29, CAPN5, RDH11, VCAM1
Column: 12967_2021_2889_MOESM9_ESM.xlsx-Sheet1-Unnamed_157
Caption: order to investigate the landscape of tumor metabolism, we complied a pan-cancer cohort of **9**  Additional file 9: Data 1. Gene signatures mentioned in the study for GSVA analysis

Genes (34): IRF7, REEP1, ETF1, AQP3, PCK1, SFRP4, ACTN4, MRPS30, CCNL1, ENO2, EHD1, MLLT11, SSPN, HMMR, EPHA5, NAPRT, SOD1, CCK, HADHB, HES6, PHYH, UNC13B, PKP2, ORC5, TST, PMS2, ACVR2A, RHOD, SLC2A5, MAP6, SLC25A3, STRN, DHX16, MKNK2
Column: 12967_2021_2889_MOESM9_ESM.xlsx-Sheet1-Unnamed_158
Caption: order to investigate the landscape of tumor metabolism, we complied a pan-cancer cohort of **9**  Additional file 9: Data 1. Gene signatures mentioned in the study for GSVA analysis

Genes (32): GCLC, ECHS1, GCNT2, SRPX, ATP1B1, PMPCA, SAP30, LAMC2, ACTG2, NUP93, CCNA1, PCK2, TNFSF10, ABCB6, TRIM58, ST6GAL1, PRSS3, LGALS1, PKD2, HOMER1, TMLHE, CXCR3, SOX10, PTCD3, INPP5F, MET, MRPL9, SLC22A13, ASF1A, CD82, FUT4, EIF4A2
Column: 12967_2021_2889_MOESM9_ESM.xlsx-Sheet1-Unnamed_159
Caption: order to investigate the landscape of tumor metabolism, we complied a pan-cancer cohort of **9**  Additional file 9: Data 1. Gene signatures mentioned in the study for GSVA analysis

Genes (32): UBIAD1, PRKCB, COL4A2, SH2B1, POLR2F, POLE3, PIGR, DCN, KATNA1, ATP2A2, RGS4, NEGR1, PPIF, SPRED2, CLIP2, PAPSS1, EXOSC8, RACK1, SNN, TXNRD1, MAN1A1, TCEA1, BDH2, HS2ST1, GUCY2D, PHLDB1, CCRL2, EHHADH, MTHFD2, LARGE1, LMO2, EFNA1
Column: 12967_2021_2889_MOESM9_ESM.xlsx-Sheet1-Unnamed_160
Caption: order to investigate the landscape of tumor metabolism, we complied a pan-cancer cohort of **9**  Additional file 9: Data 1. Gene signatures mentioned in the study for GSVA analysis

Genes (32): SLC31A2, HNRNPD, CACNG1, TSHB, ENPP2, CDH6, PRELP, AVPR1A, MLH1, SLC2A8, SLC25A12, HS6ST2, MYBPC3, GLRX, VKORC1L1, ST14, SELL, POR, ETNK1, CSRP1, POLD2, SPSB1, GMPPA, DHRS3, VWA5A, NF1, MAP2K3, PICALM, IGFBP1, CDKN1A, CDC42, CXCL9
Column: 12967_2021_2889_MOESM9_ESM.xlsx-Sheet1-Unnamed_161
Caption: order to investigate the landscape of tumor metabolism, we complied a pan-cancer cohort of **9**  Additional file 9: Data 1. Gene signatures mentioned in the study for GSVA analysis

Genes (31): PC, NCOA4, FDFT1, TSC22D1, TYRP1, ITGA7, BPNT1, SPHK2, SAT1, ADAM23, FZD5, PTPN6, TIMM50, HSPA5, PRDX3, SERPINC1, ETNK2, HSPB8, HSPD1, PIK3R5, PLXNB1, ITIH4, NUP107, NDC80, ACKR3, PSMB8, POLA2, TCHH, IRF4, H2AZ1, MTHFD2L
Column: 12967_2021_2889_MOESM9_ESM.xlsx-Sheet1-Unnamed_162
Caption: order to investigate the landscape of tumor metabolism, we complied a pan-cancer cohort of **9**  Additional file 9: Data 1. Gene signatures mentioned in the study for GSVA analysis

Genes (31): F13A1, AIFM1, GDE1, NFKB1, SPTAN1, RETSAT, NCF4, TLK1, ORC2, GAB2, HDAC3, ELOVL1, RAE1, HIRA, PAM, CDCP1, PRKAR2B, SYTL2, IGFBP2, PROS1, SLC5A8, MRPL34, DCT, PLCG1, B4GALT5, ANG, AIMP2, ITGA5, IDH1, SERPINC1, NT5E
Column: 12967_2021_2889_MOESM9_ESM.xlsx-Sheet1-Unnamed_163
Caption: order to investigate the landscape of tumor metabolism, we complied a pan-cancer cohort of **9**  Additional file 9: Data 1. Gene signatures mentioned in the study for GSVA analysis

Genes (31): MCM4, SGMS2, SIK1, CCNG2, GPR87, TP53, TYR, BATF2, UBE2D1, NAXD, RORA, ELOVL2, RPS6KA2, RHOT1, IDUA, CCNK, NOP56, TPST1, TGFBI, SORBS3, UNC119, NRP1, DPYSL3, RANBP2, ISCA1, HIF1A, ANG, KCNH2, SLC6A9, TAOK2, CAPN9
Column: 12967_2021_2889_MOESM9_ESM.xlsx-Sheet1-Unnamed_164
Caption: order to investigate the landscape of tumor metabolism, we complied a pan-cancer cohort of **9**  Additional file 9: Data 1. Gene signatures mentioned in the study for GSVA analysis

Genes (31): RHOT2, CERCAM, MARCO, RPIA, HLA-B, PRDX3, PC, SYNCRIP, TFRC, COCH, LEAP2, KLF10, MTHFD1L, CLCF1, IER3, SOX9, NNT, TCF7L1, PSMD14, HSPA4L, TBCD, PPP1R15B, APOBEC3F, GAL3ST1, DCN, RHBDF2, ELOVL3, PPIB, PPP1R15A, LIF, MRPL35
Column: 12967_2021_2889_MOESM9_ESM.xlsx-Sheet1-Unnamed_165
Caption: order to investigate the landscape of tumor metabolism, we complied a pan-cancer cohort of **9**  Additional file 9: Data 1. Gene signatures mentioned in the study for GSVA analysis

Genes (31): MDH2, NAGS, JUP, ELOVL4, CD14, CCR1, NRTN, ALDH7A1, TGM2, GATA3, TFPI2, SCD, SDHA, USO1, HMGA1, NFS1, NUDT15, HES1, NFE2L2, CAPZB, TLE3, CSF1, SIAH2, ACACA, MRPS18B, IGFBP3, IDH1, SLC26A1, TGFB2, ARHGEF12, LATS2
Column: 12967_2021_2889_MOESM9_ESM.xlsx-Sheet1-Unnamed_166
Caption: order to investigate the landscape of tumor metabolism, we complied a pan-cancer cohort of **9**  Additional file 9: Data 1. Gene signatures mentioned in the study for GSVA analysis

Genes (31): HSPA9, TGFA, F2RL2, ADGRL4, DOCK2, FOSB, PSIP1, EPRS1, SERPINA1, NT5E, SDHB, PGRMC1, SGCG, DUSP5, NUCLEOLIN, PPP2R5B, MBL2, MVD, IL13RA1, FKBP5, IRF5, SDC1, SMPX, GNAO1, ABCA1, EIF2AK2, PLAC8, NFKBIB, IKBKG, PANK1, HIBCH
Column: 12967_2021_2889_MOESM9_ESM.xlsx-Sheet1-Unnamed_167
Caption: order to investigate the landscape of tumor metabolism, we complied a pan-cancer cohort of **9**  Additional file 9: Data 1. Gene signatures mentioned in the study for GSVA analysis

Genes (31): LYPD3, KPNA2, UNG, UCK2, TM7SF2, TNNC1, IDH1, ITGB3, COX7B, ZNF277, DSC3, DEGS1, SDC2, MRPL15, SDHC, ISCU, RAD23B, PER1, SLC2A1, AASS, CYP17A1, DDX39A, CTTN, SLAMF7, FBP1, C3, STC2, CASP3, MOCS1, ROS1, IRS2
Column: 12967_2021_2889_MOESM9_ESM.xlsx-Sheet1-Unnamed_168
Caption: order to investigate the landscape of tumor metabolism, we complied a pan-cancer cohort of **9**  Additional file 9: Data 1. Gene signatures mentioned in the study for GSVA analysis

Genes (30): E2F2, ACTB, ARPP19, ATP2C1, SQLE, PYGL, HMGCS2, MRPS15, TPST2, CA2, AMFR, TPD52, CFD, PDLIM4, HSP90AB1, LDHB, SDC3, AADAT, SMC4, NFAT5, MARCHF2, ISOC1, PNMT, GTF2H1, USP16, ISG20, MYLK, SDHD, SNRPB, EPB41L3
Column: 12967_2021_2889_MOESM9_ESM.xlsx-Sheet1-Unnamed_169
Caption: order to investigate the landscape of tumor metabolism, we complied a pan-cancer cohort of **9**  Additional file 9: Data 1. Gene signatures mentioned in the study for GSVA analysis

Genes (30): UCP2, SERTAD1, NDUFV3, SDC4, TNNI1, NADSYN1, PHKG1, COX8A, SYNPO, KDELR3, ALDH3A2, P2RY14, CDKN1B, CP, EGF, TOMM70, RPA1, PCSK1N, ATP2B1, RB1, ARFGEF1, RPL34, IFITM3, NDP, LSS, TUBG1, SLC25A11, KMO, AKT1, CTHRC1
Column: 12967_2021_2889_MOESM9_ESM.xlsx-Sheet1-Unnamed_170
Caption: order to investigate the landscape of tumor metabolism, we complied a pan-cancer cohort of **9**  Additional file 9: Data 1. Gene signatures mentioned in the study for GSVA analysis

Genes (30): TCIRG1, ESRRA, ACMSD, CD9, HMGN2, DHRS7B, NDST3, KIF20A, IL12B, SRPK1, ECM2, STAT3, PSEN1, MYH9, FGF13, PPP2R2C, RIPK2, TUBA4A, INHBB, BTG2, SLC25A12, FUCA1, BAG1, SYNJ1, HSP90B1, MTHFD2, UMPS, ST3GAL1, ARG2, MX1
Column: 12967_2021_2889_MOESM9_ESM.xlsx-Sheet1-Unnamed_171
Caption: order to investigate the landscape of tumor metabolism, we complied a pan-cancer cohort of **9**  Additional file 9: Data 1. Gene signatures mentioned in the study for GSVA analysis

Genes (30): HNF4A, HRAS, WEE1, MIGA2, SRSF10, IDH2, IKBKB, CRLF1, FN3K, IL6ST, RXRA, KIF2A, BHLHE40, PPP2CB, ERO1A, FAAH, MAD2L1, CDKN1C, ST3GAL2, MSR1, ABLIM1, IFNG, LIPA, NCOA3, SLC25A20, HUWE1, LMNB1, ISCU, PLVAP, RPS10
Column: 12967_2021_2889_MOESM9_ESM.xlsx-Sheet1-Unnamed_172
Caption: order to investigate the landscape of tumor metabolism, we complied a pan-cancer cohort of **9**  Additional file 9: Data 1. Gene signatures mentioned in the study for GSVA analysis

Genes (30): SORD, GCNT1, DHX15, GSR, SNRPD1, GRHPR, PSMC4, FABP4, MMP9, PRDX4, ABCG2, PTGIS, PCSK9, ADAM17, AREG, CALB2, SLC16A6, PTPRE, APP, HLA-A, LCT, MGLL, NR6A1, RPS11, POLR2F, SLC25A3, COL6A1, ABI1, ST3GAL4, REG1A
Column: 12967_2021_2889_MOESM9_ESM.xlsx-Sheet1-Unnamed_173
Caption: order to investigate the landscape of tumor metabolism, we complied a pan-cancer cohort of **9**  Additional file 9: Data 1. Gene signatures mentioned in the study for GSVA analysis

Genes (30): RNF144B, IL15, LHPP, DAAM1, CCL25, ROCK1, PHF5A, ST3GAL3, MDK, ACTC1, DGKG, PCK1, FABP7, MAPRE3, CASP8AP2, AVL9, SOCS5, NQO2, ABCB1, TNFRSF11B, MCM4, F2R, PITPNB, TPBG, ITSN1, ABCA1, FASN, IL6, SLC25A4, RPS12
Column: 12967_2021_2889_MOESM9_ESM.xlsx-Sheet1-Unnamed_174
Caption: order to investigate the landscape of tumor metabolism, we complied a pan-cancer cohort of **9**  Additional file 9: Data 1. Gene signatures mentioned in the study for GSVA analysis

Genes (30): RSAD2, MCM7, CLCA2, ALDH3B1, AGPAT4, RNH1, IRF8, LHX9, RPS13, DHCR7, FASTKD4, OCEL1, GNG2, PCDH7, CHPT1, GZMA, INHA, FABP5, PEMT, CEP192, HES1, TGFBI, NDUFC2, SLC25A5, RPS5, SMARCC1, SLC5A1, EPRS1, ADAMDEC1, PKD1
Column: 12967_2021_2889_MOESM9_ESM.xlsx-Sheet1-Unnamed_175
Caption: order to investigate the landscape of tumor metabolism, we complied a pan-cancer cohort of **9**  Additional file 9: Data 1. Gene signatures mentioned in the study for GSVA analysis

Genes (30): PTGER3, RPS14, CCDC28A, MRPS22, GALK2, ACO2, MYBBP1A, GAS1, SLC5A2, SH3BGR, ME1, SRD5A1, CDK8, SLC25A6, CGRRF1, BCL6, BUB1, FABP3, SPHK1, IRF8, ADRA2C, TAP2, MDH1, RREB1, HKDC1, HSPA5, SLC12A2, CCT7, IFNAR2, SHMT1
Column: 12967_2021_2889_MOESM9_ESM.xlsx-Sheet1-Unnamed_176
Caption: order to investigate the landscape of tumor metabolism, we complied a pan-cancer cohort of **9**  Additional file 9: Data 1. Gene signatures mentioned in the study for GSVA analysis

Genes (30): CMBL, PRSS2, FYB1, GMPS, RPS15, NOTCH1, HDGF, FABP2, POR, CSRNP2, IL18RAP, MAP7, GEMIN4, NDST2, EIF4G3, SUCLA2, GUCY1B1, CD74, ELOVL5, MDH2, RABEP1, PRPS1, TUBG1, CTH, LONP1, GMFB, SLC5A3, NOTCH2, IRS2, BARD1
Column: 12967_2021_2889_MOESM9_ESM.xlsx-Sheet1-Unnamed_177
Caption: order to investigate the landscape of tumor metabolism, we complied a pan-cancer cohort of **9**  Additional file 9: Data 1. Gene signatures mentioned in the study for GSVA analysis

Genes (30): KIF2A, SCG3, NMT1, DIAPH3, ACP5, HTR1B, SLC5A4, RAPGEF6, ATP6V0E1, KLF4, FABP1, NEDD4L, ACVR1B, SLC2A3, AHCY, ME1, IL7R, SUCLG1, MTHFD2L, DYNLT3, UBC, RPS16, PLEKHG2, ABI1, RTP4, AMIGO1, CADM1, RPS6, TSC2, TNPO2
Column: 12967_2021_2889_MOESM9_ESM.xlsx-Sheet1-Unnamed_178
Caption: order to investigate the landscape of tumor metabolism, we complied a pan-cancer cohort of **9**  Additional file 9: Data 1. Gene signatures mentioned in the study for GSVA analysis

Genes (30): TGFB1, SGSH, TPBG, PHYH, NUP153, SUPV3L1, FGF16, FASN, SLC10A3, RAF1, ATP5PO, PRAF2, ADIPOR2, PPIF, CASP4, RBM4, PPP4C, CCL7, ME2, BMP2, RPS17, OXTR, ABLIM1, SNRPB2, CD276, CEBPD, RICTOR, SMAD3, CACNA1H, PTGES3
Column: 12967_2021_2889_MOESM9_ESM.xlsx-Sheet1-Unnamed_179
Caption: order to investigate the landscape of tumor metabolism, we complied a pan-cancer cohort of **9**  Additional file 9: Data 1. Gene signatures mentioned in the study for GSVA analysis

Genes (30): IL2RB, XPNPEP1, F10, BCL2L11, MED24, CCL5, SI, PSMC3IP, PRDX3, FDPS, CHST2, SURF1, MAP3K20, GPX2, SCG2, FAS, GSTO1, ALDH6A1, IL23A, SNX10, BPGM, TENM2, GAMT, NUFIP1, FDFT1, MPC1, PSMC4, RPS18, ANKZF1, SOX3
Column: 12967_2021_2889_MOESM9_ESM.xlsx-Sheet1-Unnamed_180
Caption: order to investigate the landscape of tumor metabolism, we complied a pan-cancer cohort of **9**  Additional file 9: Data 1. Gene signatures mentioned in the study for GSVA analysis

Genes (30): CAMK2B, TWSG1, NLGN3, BRCA1, KRT17, CXCL6, TCIRG1, SLC24A3, METTL3, ITGB3, ENG, TALDO1, DBT, GPI, FGF21, MERTK, CDC25A, CDC20, CTSH, SMAD3, SAP30, HSPA8, TAT, IL6, OGFR, XRCC6, CDKAL1, CIRSR, DYNC1H1, RPS19
Column: 12967_2021_2889_MOESM9_ESM.xlsx-Sheet1-Unnamed_181
Caption: order to investigate the landscape of tumor metabolism, we complied a pan-cancer cohort of **9**  Additional file 9: Data 1. Gene signatures mentioned in the study for GSVA analysis

Genes (30): CDC42SE2, FGR, F8, TAP1, FSCN1, NDUFS3, EPHB3, MET, SLC6A6, G3BP1, PLK4, GFPT2, SKAP2, PDAP1, KIF1B, TUFM, TM7SF3, ALOX5AP, SHOX2, MMP1, RPS15A, AFG3L2, MARCHF6, PNN, TKT, ARL4A, TIMM10, RBCK1, RAB17, RBM5
Column: 12967_2021_2889_MOESM9_ESM.xlsx-Sheet1-Unnamed_182
Caption: order to investigate the landscape of tumor metabolism, we complied a pan-cancer cohort of **9**  Additional file 9: Data 1. Gene signatures mentioned in the study for GSVA analysis

Genes (29): IL18RAP, HUS1, COX6C, STARD4, MIF, ELF3, RRP9, TPR, GADD45B, HTRA2, PLAU, ARHGEF7, SGK1, RPS2, TNFAIP3, TIMM13, NKIRAS1, MAST4, MSC, HSD17B10, SRI, JUP, ZBTB16, SELE, FDPS, PLAGL1, MAP3K1, APOA4, RRAS
Column: 12967_2021_2889_MOESM9_ESM.xlsx-Sheet1-Unnamed_183
Caption: order to investigate the landscape of tumor metabolism, we complied a pan-cancer cohort of **9**  Additional file 9: Data 1. Gene signatures mentioned in the study for GSVA analysis

Genes (30): CASP7, APP, BUB1, LDHC, TREH, MRPL3, MIOX, CAPG, DYNLL2, APLP1, RBBP7, DMD, PTPN14, IL6, ST14, RIBC2, CIDEC, NOD2, IFIH1, LYSMD2, KCNK5, GNG11, CDC45, RPS20, CAP1, TIMM17A, IGSF3, ACP1, RPE, RAB34
Column: 12967_2021_2889_MOESM9_ESM.xlsx-Sheet1-Unnamed_184
Caption: order to investigate the landscape of tumor metabolism, we complied a pan-cancer cohort of **9**  Additional file 9: Data 1. Gene signatures mentioned in the study for GSVA analysis

Genes (30): FURIN, MPI, CSF2RB, TIMM50, AKAP10, SKIL, PTCD2, CAP2, B4GALT4, C5AR1, MEIS1, MBL2, EXOC4, BTRC, CIDEA, AKAP12, TYMS, CXCL13, RPS21, ARPC5L, PRDX3, APLNR, SLC25A1, PDS5B, NCOR2, MYO1E, PLPP1, TSPYL2, ELF1, IL15RA
Column: 12967_2021_2889_MOESM9_ESM.xlsx-Sheet1-Unnamed_185
Caption: order to investigate the landscape of tumor metabolism, we complied a pan-cancer cohort of **9**  Additional file 9: Data 1. Gene signatures mentioned in the study for GSVA analysis

Genes (30): GPI, NUP155, MXI1, PGLS, UQCRQ, HNRNPU, ITGB4, MXRA5, EMP3, BIN1, MAP3K1, NGB, MOCS2, TGFB2, DEPDC1, ACTA1, RPS23, CAPG, NOP56, ST3GAL5, TNIP2, TES, MGST3, ERAP2, SPRY4, ILF2, SLC3A2, TIMM8B, KDSR, RPS6KA2
Column: 12967_2021_2889_MOESM9_ESM.xlsx-Sheet1-Unnamed_186
Caption: order to investigate the landscape of tumor metabolism, we complied a pan-cancer cohort of **9**  Additional file 9: Data 1. Gene signatures mentioned in the study for GSVA analysis

Genes (30): MXD3, RPS24, FOXC2, VCPIP1, ISG20L2, PEX14, KIF5A, ENPEP, TIAL1, NANP, NOTCH2, BCL3, C1R, TIMM9, CBL, VDAC3, EIF2S2, SRSF2, HTRA2, ASB7, S100A4, FYN, SOD3, NMU, RPS27A, SLC66A2, CLEC5A, SCN9A, EIF5A, RRAGD
Column: 12967_2021_2889_MOESM9_ESM.xlsx-Sheet1-Unnamed_187
Caption: order to investigate the landscape of tumor metabolism, we complied a pan-cancer cohort of **9**  Additional file 9: Data 1. Gene signatures mentioned in the study for GSVA analysis

Genes (30): LDLRAP1, BCL6, PPP1R8, MYO15A, FOXO4, NASP, RFC1, HSPA1A, CASP3, RPS25, LALBA, TACR3, PANX1, IER3, TOMM22, IL6ST, PIKFYVE, MT2A, IMPDH2, NTM, HSD17B2, BCKDHA, SDCBP, CD9, UBA52, GLS2, CXCR4, TH, SHE, RPS3A
Column: 12967_2021_2889_MOESM9_ESM.xlsx-Sheet1-Unnamed_188
Caption: order to investigate the landscape of tumor metabolism, we complied a pan-cancer cohort of **9**  Additional file 9: Data 1. Gene signatures mentioned in the study for GSVA analysis

Genes (30): GALNT1, FJX1, NDST3, SF3B3, ANGPTL3, SLC4A4, VAV2, ALDH9A1, TOMM70, RAF1, PDLIM5, CMKLR1, ATP2A2, COL5A1, SYNGR1, NUP98, G0S2, RPS26, GSPT1, EFS, ENO2, RNASEH2A, SLC5A5, COX6A1, LRPPRC, PDCD2L, CHIA, LRP10, CCND3, NIN
Column: 12967_2021_2889_MOESM9_ESM.xlsx-Sheet1-Unnamed_189
Caption: order to investigate the landscape of tumor metabolism, we complied a pan-cancer cohort of **9**  Additional file 9: Data 1. Gene signatures mentioned in the study for GSVA analysis

Genes (30): NFKBIA, EDN1, PFKM, RHOT2, CHIT1, PC, IKZF1, GALC, CHST8, PRMT2, DNAJB9, CCND3, SH3BP5, RPS27, FAS, KRT5, ST8SIA4, GGA2, UQCR10, NOP16, NOTCH4, RETSAT, NDUFV3, CDKN2A, GPC1, EWSR1, MEP1A, AKT3, NEK7, DLD
Column: 12967_2021_2889_MOESM9_ESM.xlsx-Sheet1-Unnamed_190
Caption: order to investigate the landscape of tumor metabolism, we complied a pan-cancer cohort of **9**  Additional file 9: Data 1. Gene signatures mentioned in the study for GSVA analysis

Genes (30): UQCR11, EIF1, NHLH2, SRSF7, ADRA2B, HDLBP, ZNF112, LRIG1, AK2, NOL3, HMBS, SELENOS, RPS27A, NUP133, PDLIM5, CCL13, KIF5B, ARL2BP, GGPS1, TMT1B, COL6A2, SYMPK, TST, WDR33, SORBS2, BDNF, ALDH3B1, ECH1, MAP4K3, MERTK
Column: 12967_2021_2889_MOESM9_ESM.xlsx-Sheet1-Unnamed_191
Caption: order to investigate the landscape of tumor metabolism, we complied a pan-cancer cohort of **9**  Additional file 9: Data 1. Gene signatures mentioned in the study for GSVA analysis

Genes (30): STX4, MTF2, CIT, MYCN, NSDHL, THSD4, DTNA, BAIAP2, CDC42EP1, ST8SIA4, ANGPT1, CEBPB, RIT1, ENDOD1, RHOT2, CYP2E1, NUP54, GNL3, BMP2, GGT1, ADAM12, RPL3L, HACL2, UQCRB, LTA, TOP2A, TFAP2B, RPS28, GCLC, SWAP70
Column: 12967_2021_2889_MOESM9_ESM.xlsx-Sheet1-Unnamed_192
Caption: order to investigate the landscape of tumor metabolism, we complied a pan-cancer cohort of **9**  Additional file 9: Data 1. Gene signatures mentioned in the study for GSVA analysis

Genes (30): KIFC3, LY75, RETSAT, P4HA2, BAX, EXOSC7, VPS50, FKBP4, RPS29, CLIC3, UBQLN1, NCAN, PECAM1, CKB, PVR, GGT5, XCL1, UQCRC1, SKAP2, BCAT1, HNF4A, ING3, DUSP4, SLC39A8, E2F4, NUP58, NT5E, FCER1G, PIK3R5, VCL
Column: 12967_2021_2889_MOESM9_ESM.xlsx-Sheet1-Unnamed_193
Caption: order to investigate the landscape of tumor metabolism, we complied a pan-cancer cohort of **9**  Additional file 9: Data 1. Gene signatures mentioned in the study for GSVA analysis

Genes (30): MRPL23, PDLIM5, IRAG2, LGALS3, SPARC, TAPBP, IL2RB, STAB1, MADCAM1, JPT1, PECAM1, BCL3, SOD1, CD80, NXT1, HTATIP2, UQCRC2, STIP1, RPE, RPS3, ATOH8, P4HA1, GK2, LTF, RABGAP1L, NDUFB7, CLIP1, MTRF1, CXCL12, TGM2
Column: 12967_2021_2889_MOESM9_ESM.xlsx-Sheet1-Unnamed_194
Caption: order to investigate the landscape of tumor metabolism, we complied a pan-cancer cohort of **9**  Additional file 9: Data 1. Gene signatures mentioned in the study for GSVA analysis

Genes (30): H1-2, IRF1, FAU, GBA1, TNFAIP3, CCSER2, STK38L, POP7, P4HA2, SLC1A5, RAD23B, SLC7A11, VAMP5, ETS1, DUSP2, SPDEF, ATP4A, SLC19A1, PURA, PDGFRB, TPI1, UQCRFS1, DAPP1, NOS2, GLUD1, TGM2, MED24, NAV2, ITGA9, ICOSLG
Column: 12967_2021_2889_MOESM9_ESM.xlsx-Sheet1-Unnamed_195
Caption: order to investigate the landscape of tumor metabolism, we complied a pan-cancer cohort of **9**  Additional file 9: Data 1. Gene signatures mentioned in the study for GSVA analysis

Genes (30): RPS3A, YWHAE, PTPN6, DNTTIP2, RPS10, SYNCRIP, CGA, ABCB8, ARPP21, RRP12, IL18BP, PAM, ICAM4, HOXB9, UQCRH, GFPT2, MEIS2, SLIT2, SUPV3L1, AGRN, ABCF2, KHNYN, IRF8, PNP, AK3, SLN, CDH13, CD86, RPL9, SNAP91
Column: 12967_2021_2889_MOESM9_ESM.xlsx-Sheet1-Unnamed_196
Caption: order to investigate the landscape of tumor metabolism, we complied a pan-cancer cohort of **9**  Additional file 9: Data 1. Gene signatures mentioned in the study for GSVA analysis

Genes (30): GLIPR1, NOTCH2, MXD4, ZNFX1, EIF2S1, SELENBP1, WWTR1, NFYC, SERPINB2, EVI5, SLC66A3, PAXIP1, RPS4X, GRPEL1, ITIH1, UQCRQ, AGER, ATP2B4, P2RX4, PAFAH1B1, XYLT2, NINJ1, PHB1, ADCY1, TRO, KLF2, DCXR, RAPGEF5, BCAT1, MBOAT2
Column: 12967_2021_2889_MOESM9_ESM.xlsx-Sheet1-Unnamed_197
Caption: order to investigate the landscape of tumor metabolism, we complied a pan-cancer cohort of **9**  Additional file 9: Data 1. Gene signatures mentioned in the study for GSVA analysis

Genes (30): ST6GALNAC2, AP4B1, SEC61A1, TLX1, FOSL2, CEP72, PC, POR, ARTN, PDP1, VDAC1, TNC, IL9, TFPI2, CLDN5, GK, RPS4Y1, ABI1, ETV4, COLGALT1, DHCR7, ATP5MC1, LYAR, TNFRSF1B, EPM2A, ARID5B, CD36, ATP6V0A1, DDX21, WRN
Column: 12967_2021_2889_MOESM9_ESM.xlsx-Sheet1-Unnamed_198
Caption: order to investigate the landscape of tumor metabolism, we complied a pan-cancer cohort of **9**  Additional file 9: Data 1. Gene signatures mentioned in the study for GSVA analysis

Genes (30): ACSM1, H2AZ2, CD86, GLTP, ADD3, EFHD1, PPIA, GPNMB, UCP2, SULT2B1, SERPINB8, CYC1, VDAC2, MICB, CX3CL1, GPX7, PIK3CG, MPZL1, IL27RA, ALDH6A1, PDK3, HMOX1, RPS5, ADCY9, PFKL, PAN2, CAST, CEMIP, APOL6, CSNK1D
Column: 12967_2021_2889_MOESM9_ESM.xlsx-Sheet1-Unnamed_199
Caption: order to investigate the landscape of tumor metabolism, we complied a pan-cancer cohort of **9**  Additional file 9: Data 1. Gene signatures mentioned in the study for GSVA analysis

Genes (28): WASL, MXD1, PGM2, APOD, DYNLT3, SPC24, TGFB3, SLC28A2, PABPC1, DYRK3, GPD1, AKAP1, CHST4, TYR, WIPF1, TPH1, RAD9A, STAT4, NUP205, RPS6, P2RY4, UQCR11, VDAC3, S100A13, OAT, ITIH1, CCT6A, ODF2
Column: 12967_2021_2889_MOESM9_ESM.xlsx-Sheet1-Unnamed_200
Caption: order to investigate the landscape of tumor metabolism, we complied a pan-cancer cohort of **9**  Additional file 9: Data 1. Gene signatures mentioned in the study for GSVA analysis

Paper: PMC8142489 (part 4 of 6)
